Paper: PMC9262977
Gene lists read by software from the paper's tables and supplementary files (Rummagene). Names were converted to human gene symbols, whatever the organism studied; row order is not kept.

Column: 41408_2022_694_MOESM1_ESM.docx-1-Cell_cycle
Caption: CD3/CD28 CTS (Thermo Fisher Scientific, USA), and transduced next day with CD19+ CAR (Fig. **S1A**)  supplementary materials
Genes (57): ADD1, AKT1, AKT2, APC, ATG14, BATF3, BCL2, BID, CASP3, CASP8, CD14, CTNNA1, CTNNB1, CTSD, CTSW, DIABLO, FAS, FOS, GADD45B, GZMA, GZMB, GZMH, GZMM, IL3, IL37, JUN, MAGED1, MAP2K2, MAP3K14, MAPK3, MKI67, NCAPD2, NCAPG2, NCAPH, NFKBIA, NMT1, OMA1, OPA1, PARP1, PIDD1, PIK3R1, PIK3R2, PIK3R3, PRF1, PRKCD, PSMA2, PSMA3, PSMA6, PSMB10, RELA, STAT3, TFDP1, TICAM1, TLR4, TNF, TNFRSF10B, TP53

Column: 41408_2022_694_MOESM1_ESM.docx-1-Apoptosis
Caption: CD3/CD28 CTS (Thermo Fisher Scientific, USA), and transduced next day with CD19+ CAR (Fig. **S1A**)  supplementary materials
Genes (29): AKT1, AKT2, AURKA, BUB1, CD7, CDC26, CDKN1A, CKAP5, GADD45B, JAK2, MAX, MX1, NEK2, NSD2, PPP2R5D, PRKCB, RAC2, RBX1, SGK3, SKP1, SLC7A5, SMAD2, SMARCA4, TCL1A, TFDP1, TGFB1, TP53, TPR, UBE2I
